Source: Rummagene, which extracts columns of genes from supplementary tables. Genes are given as human symbols even where the study used another organism, and not in the table's order.

Genes (6): RSAD2, MX1, TIPARP, GAPDH, EIF2AK2, ISG15
Column: foods-14-02744.nxml-Table_1-Target_Protein

Paper: PMC12346419
